Gene lists read by software from the paper's tables and supplementary files (Rummagene). Names were converted to human gene symbols, whatever the organism studied; row order is not kept.

Genes (1402): AATF, ABCC10, ABCF2, ABI1, ACAA1, ACACA, ACAD11, ACAP3, ACBD3, ACIN1, ACKR1, ACLY, ACO2, ACP1, ACSL5, ACTL6A, ACTN4, ACTR1B, ACTR2, ACTR3, ACVR1B, ADAMTS4, ADAR, ADD1, ADD3, ADGRA2, ADGRG1, ADGRL2, ADIPOR1, ADNP, ADRM1, AEBP2, AFF1, AFG3L2, AFMID, AGGF1, AGO4, AHNAK, AHR, AIMP1, AIP, AKAP10, AKAP8, AKT1, AKT1S1, AKT2, ALAS1, ALDOA, ALKBH1, ALKBH7, AMOTL1, ANAPC15, ANGEL1, ANKFY1, ANKRD12, ANKRD13A, ANKRD23, ANKRD37, ANKRD52, ANKS3, ANKZF1, AOX1, AP1B1, AP1G1, AP1M2, AP2A2, AP2B1, AP2S1, AP3D1, AP5M1, AP5Z1, APEX1, APH1A, APLP2, AQR, ARAP3, ARCN1, ARF3, ARF6, ARFRP1, ARGLU1, ARHGAP10, ARHGAP17, ARHGAP19, ARHGAP32, ARHGEF1, ARHGEF10L, ARHGEF12, ARID1A, ARID1B, ARK2N, ARL2, ARL6IP1, ARMC5, ARNT, ARRB1, ARRDC3, ASH1L, ATF3, ATG101, ATG2A, ATG4D, ATG9A, ATN1, ATP13A1, ATP5F1B, ATP5MC3, ATP5MJ, ATP6V0A1, ATP6V0D1, ATP6V1B2, ATP6V1E1, ATP6V1H, ATR, ATXN7, ATXN7L3, AXIN1, AZIN1, B2M, BABAM1, BAD, BAG3, BAHD1, BAIAP2L1, BAZ2A, BCAT2, BCKDK, BCL10, BCL11A, BCL3, BHLHE40, BICRA, BIRC6, BLMH, BLOC1S2, BLTP2, BMAL2, BMS1, BOD1, BOK, BOP1, BRD1, BRD7, BRD8, BRD9, BROX, BSDC1, BSG, BTBD2, BTF3, BYSL, C15orf62, C1QA, C1R, C1S, C1orf21, C1orf35, C5orf15, C8orf33, CACYBP, CALCOCO1, CALM3, CAMTA2, CANX, CAP1, CAPN1, CAPN7, CAPNS1, CAPNS2, CAPRIN1, CAPZB, CAVIN1, CBX1, CC2D1A, CCAR2, CCDC12, CCDC124, CCDC71, CCDC85C, CCDC86, CCDC90B, CCDC97, CCNA2, CCNC, CCNG1, CCT2, CCT3, CCT4, CCT6A, CCT7, CD14, CD163, CD164, CD276, CD40, CD44, CD53, CD74, CDC42BPB, CDC42SE1, CDC50A, CDC5L, CDH1, CDIPT, CDK13, CDKN1B, CDPF1, CEBPG, CELF1, CELF2, CENPB, CEP43, CEP55, CEP68, CEPT1, CERS2, CERS6, CFAP20, CGN, CHCHD4, CHD2, CHKA, CHMP1B, CHMP3, CHTF18, CIC, CIRBP, CISD3, CLASRP, CLCN3, CLDN5, CLIP1, CLK1, CLNS1A, CLPP, CLSTN3, CLTA, CLUH, CMPK1, CNBP, CNIH1, CNN1, CNOT1, CNOT12, CNOT8, CNP, COA4, COASY, COG1, COG8, COL17A1, COL1A2, COL3A1, COL7A1, COLGALT1, COMMD7, COPA, COPE, COPG1, COPS3, COPS5, COPS6, COPS7A, COPZ1, COQ3, CORO1A, CORO7, COX4I1, COX6B1, COX6C, CPSF6, CPSF7, CPT2, CREB1, CREBZF, CRK, CRLS1, CRTC3, CRYZL1, CSDE1, CSK, CSNK1D, CSNK1G2, CSNK2A1, CSRP1, CTC1, CTDP1, CTDSP1, CTDSPL, CTNND1, CTTN, CTTNBP2, CTTNBP2NL, CUEDC2, CUL3, CUL4A, CWC27, CXCR2, CXCR5, CXXC1, CXXC5, CYB5B, CYC1, CYCS, DAPK3, DAZAP1, DAZAP2, DBI, DCAF12, DCAF13, DCAF8, DCPH1, DCTN1, DCUN1D1, DDOST, DDR2, DDX17, DDX19A, DDX21, DDX23, DDX39B, DDX5, DDX54, DDX56, DEF6, DEK, DENND2B, DENND2C, DENND4B, DENR, DEPDC5, DES, DESI1, DGAT1, DGKA, DHRS3, DHX15, DHX29, DIAPH1, DIS3, DLAT, DLST, DMAP1, DNAAF2, DNAJA3, DNAJB11, DNAJB12, DNAJC1, DNAJC11, DNAJC13, DNAJC5, DNM2, DOHH, DOK4, DPCD, DPH2, DPP3, DPP8, DPY19L4, DR1, DSE, DSP, DST, DSTN, DTNB, DUS1L, DUSP12, DUSP7, DVL1, DVL3, DYNC1H1, DYNLL1, DYRK2, E2F4, E4F1, EAPP, ECSIT, EDC3, EDEM2, EEF1D, EEF2, EFR3A, EGR1, EHD2, EIF2AK1, EIF2B4, EIF2B5, EIF2S1, EIF3G, EIF3J, EIF4A2, EIF4ENIF1, EIF4G1, EIF5A, EIF5B, ELF1, ELK3, ELN, ELOA, ELOF1, ELP6, EMILIN3, EML2, EMP3, ENG, EP300, EP400, EPAS1, EPB41, EPN1, EPS8L2, ERBB2, ERGIC1, ERGIC3, ERN1, ESYT1, ETF1, ETFDH, ETNK1, EXOC6B, EXOSC10, EZH1, FAF1, FAF2, FAH, FAM110C, FAM135A, FAM168B, FAM177A1, FAM193A, FAM32A, FAM8A1, FANCD2, FANCL, FARSA, FARSB, FASTK, FBN1, FBRS, FDPS, FDX1, FEM1A, FEM1B, FERMT2, FHOD1, FIG4, FKBP2, FKBP5, FLII, FLOT2, FMNL1, FMNL2, FOSB, FOSL2, FOXJ2, FRMD8, FUS, FZD1, GAK, GAMT, GANAB, GAPDH, GARS1, GATD1, GBF1, GBP1, GCA, GDI2, GET4, GGA3, GGCT, GID8, GINM1, GIPC1, GIT1, GIT2, GLTP, GLUD1, GLYR1, GMNN, GMPPA, GNB2, GNPDA1, GNPTAB, GOLGA7, GOLIM4, GOLPH3, GORASP2, GOT1, GPI, GPN1, GPS1, GPT2, GRB7, GRINA, GRN, GRWD1, GSTP1, GTF2A1, GTF2A2, GTF2F1, GTF3C2, GTPBP1, GTPBP2, GUK1, GYS1, H1-2, H2BC21, HADH, HBEGF, HBP1, HDGFL2, HDLBP, HECTD1, HECTD4, HERC2, HERPUD1, HEXA, HGS, HINT1, HIPK2, HK1, HMBOX1, HMG20B, HMGB1, HNRNPA2B1, HNRNPA3, HNRNPAB, HNRNPF, HNRNPH1, HNRNPH3, HNRNPM, HNRNPUL1, HP1BP3, HSD11B2, HSD17B4, HSP90AB1, HSPA8, HSPA9, HSPBP1, HSPD1, HYAL2, HYOU1, HYPK, ICE2, IDH1, IER2, IFFO2, IFT80, IKBKB, IKZF5, IL6ST, IL7R, ILF3, IMP4, INAFM1, INAVA, INO80C, INTS10, INTS11, INTS14, INTS3, IPO13, IPO4, IPO9, IRAG1, IRF2BP1, IRS2, ISG20L2, IST1, ITGA6, ITPK1, ITPRID2, JAG2, JARID2, JKAMP, JMJD4, JMJD8, JUN, JUNB, JUP, KAT14, KAT2A, KATNIP, KCTD21, KDELR1, KDM1A, KDM2A, KDM6B, KHSRP, KIAA1191, KIAA2013, KIF18B, KIF1C, KIF5B, KIFC2, KLHDC3, KLHL21, KMT2C, KMT2D, KMT2E, KMT5A, KNTC1, KPNA6, KRABD5, KRIT1, KXD1, LAD1, LAMA3, LAMB2, LANCL2, LAPTM4A, LAPTM5, LARP4, LARP7, LATS2, LBR, LCP1, LENG8, LEPROT, LETM1, LIMA1, LIMK1, LIMK2, LIMS1, LMAN2, LMNA, LONRF1, LPCAT3, LRCH3, LRIG3, LRP1, LRP3, LRP5, LRRC59, LRWD1, LSM4, LSM5, LSR, LTO1, LZTS2, MACROH2A1, MAD2L1BP, MADD, MAF1, MAFG, MAGEF1, MAL2, MAN2A2, MAP2K1, MAP2K2, MAP2K7, MAP3K14, MAPK11, MAPK14, MAPK6, MAPKAPK2, MARK2, MARK3, MAST4, MATCAP1, MAU2, MBD3, MBD6, MCAM, MCL1, MCM2, MCM3, MCM7, MCMBP, MCRS1, MDH2, MEA1, MED13, MED15, MED25, MED4, MEGF8, MEIS1, METAP1, METAP2, MGAT4B, MICALL1, MIEF1, MIER2, MINDY1, MKNK2, MLF2, MLLT6, MMADHC, MMEL1, MMP2, MNT, MOB1A, MOB2, MOV10, MPND, MPV17L2, MROH1, MRPL12, MRPL13, MRPL17, MRPL22, MRPL32, MRPL37, MRPL4, MRPL40, MRPS11, MRPS15, MRPS21, MRPS24, MRPS26, MRPS30, MRPS31, MRPS34, MSL1, MSRB2, MTA1, MTCH1, MTDH, MTHFD2, MTIF2, MTO1, MTPN, MTUS1, MVB12A, MXD1, MYADM, MYCBP, MYH11, MYH9, MYL12A, MYL12B, MYL6, MYO1D, N4BP2L2, NAA20, NAA30, NAA50, NACA, NACC1, NAP1L4, NCAPD2, NCBP3, NCKAP1, NCOA2, NCOR1, NDRG2, NDST2, NDUFAB1, NDUFB1, NDUFB7, NDUFB9, NDUFC2, NDUFS2, NDUFS7, NDUFV1, NDUFV2, NECTIN1, NECTIN4, NENF, NEURL4, NFATC4, NFIX, NFKB1, NFKBIA, NFS1, NGRN, NHERF1, NHSL3, NIP7, NIPSNAP2, NKD2, NME3, NNT, NOB1, NOL3, NOLC1, NOP14, NOP56, NOTCH2, NOTCH3, NR1D1, NR4A1, NRF1, NSD1, NSD3, NUBP2, NUCLEOLIN, NUDCD1, NUDT16, NUMA1, NUP205, NUP62, NUP98, NXF1, ODC1, OGDH, OLA1, OPTN, OTUD3, OTULIN, OXSR1, P2RY1, PABPN1, PACS2, PAFAH1B2, PAGR1, PAICS, PALS1, PBXIP1, PCBP1, PCBP2, PCBP4, PCED1A, PCIF1, PCM1, PCNA, PCNT, PCNX3, PDCD6IP, PDE6D, PDIA3, PDIA6, PDLIM7, PEA15, PEAR1, PELP1, PER2, PES1, PFN1, PGM2, PGM5, PHAF1, PHB1, PHC2, PI4KB, PIGR, PIGU, PIK3IP1, PIK3R1, PIKFYVE, PINX1, PIP4K2C, PITHD1, PITPNB, PITPNM1, PKM, PKP1, PLAUR, PLBD2, PLEKHA2, PLEKHA5, PLEKHF2, PLIN3, PLK1, PLK3, PLLP, PLPP1, PLXND1, PML, PMVK, PNKP, PNPLA2, PNRC1, POLD1, POLD2, POLDIP2, POLDIP3, POLE, POLR1G, POLR2K, PPIA, PPIH, PPL, PPM1G, PPME1, PPP1R12A, PPP1R15B, PPP2CA, PPP2R1A, PPP2R5E, PPP3CA, PPP4R1, PPP4R3A, PPP5C, PPRC1, PRC1, PREB, PRKAR1A, PRKDC, PRNP, PROM2, PRORP, PROSER1, PRPF19, PRPF6, PRSS27, PRXL2B, PSEN1, PSMA4, PSMA6, PSMA7, PSMB1, PSMB10, PSMB4, PSMB6, PSMD12, PSMD13, PSMD3, PSMD4, PSMD8, PSMD9, PSMG3, PSPC1, PTBP1, PTCD1, PTGES3, PTK7, PTMS, PTP4A1, PTP4A2, PTPN1, PTPN6, PTPRF, PUM1, PUM2, PUSL1, PWP1, PXN, PYGO2, R3HDM2, RAB1A, RAB1B, RAB34, RAB35, RAB4B, RAB5B, RAB7A, RAB8A, RACK1, RAD21, RAD23A, RAF1, RAI1, RALGAPB, RANBP2, RANBP6, RAPGEFL1, RARG, RASSF1, RAVER1, RBBP4, RBBP6, RBBP8, RBM17, RBM25, RBM34, RBPJ, RCAN2, RCC1, RCC2, RCN2, RCOR1, REEP4, RELA, RFC2, RFNG, RFXANK, RGP1, RGS12, RHOA, RHOD, RHOQ, RHOT2, RIC1, RIOK3, RNF111, RNF121, RNF123, RNF135, RNF144B, RNF181, RNF187, RNF19B, RNF225, RNF25, RNF26, RNF40, RNF43, RNGTT, RNPEPL1, ROBO1, RPL13A, RPL15, RPL27A, RPL32, RPL5, RPL6, RPL8, RPLP0, RPN1, RPN2, RPS12, RPS17, RPS21, RPS24, RPS6KA2, RPUSD3, RRAGC, RRBP1, RRS1, RSL1D1, RSRC2, RSRP1, RTN3, RUBCN, RUSC2, RYBP, RYK, SACK1B, SACK1H, SACM1L, SAP30BP, SARAF, SARNP, SARS1, SART1, SART3, SCAF1, SCAF11, SCAMP3, SCAMP4, SCAP, SCEL, SCP2, SDF4, SDHAF1, SDHAF2, SDHB, SEC13, SEC22A, SEC24B, SEC61A1, SEL1L, SELENOF, SELP, SEMA3F, SENP1, SERP1, SERPINE2, SERPING1, SESN2, SETD1B, SETD5, SF1, SF3A2, SF3B1, SF3B6, SFPQ, SH3BP5L, SH3D19, SH3GL1, SH3GLB1, SHARPIN, SHMT2, SIAE, SIL1, SIPA1L1, SIRT3, SIRT7, SKP1, SLBP, SLC22A15, SLC25A11, SLC25A12, SLC25A22, SLC25A28, SLC25A3, SLC25A36, SLC25A46, SLC35B1, SLC35E1, SLC37A4, SLC38A7, SLC39A1, SLC39A14, SLC39A6, SLC39A9, SLC3A2, SLC52A2, SLC8B1, SLIT3, SLTM, SMAP2, SMARCA4, SMARCC1, SMG1, SMG8, SMIM3, SMO, SMTN, SMURF1, SNAP23, SNAP47, SND1, SNORC, SNRNP200, SNRNP40, SNRNP70, SNRPD3, SNW1, SNX15, SNX33, SNX4, SNX6, SNX7, SON, SORBS3, SOS1, SOS2, SPAG9, SPCS1, SPECC1, SPEG, SPEN, SPINT1, SPINT2, SPNS1, SPPL3, SPRYD7, SPTBN2, SQOR, SRC, SRF, SRP14, SRP68, SRPK2, SRPRA, SRRD, SRRM2, SRSF2, SRSF3, SRSF4, SRSF5, SRSF6, SRSF9, SSH1, SSRP1, STARD3NL, STAT2, STAT3, STAU1, STIM1, STIP1, STK16, STRADA, STRN4, STT3B, STX12, STX16, STX5, SUPT16H, SUPT20H, SUPT6H, SUSD6, SVIL, SYDE1, SYNCRIP, SYNE2, SZRD1, SZT2, TACC1, TADA3, TAF10, TAF11, TAF13, TAF4, TALDO1, TAX1BP1, TBC1D10A, TBC1D10B, TBC1D15, TBC1D20, TBC1D2B, TBC1D9, TBL2, TCERG1, TCF12, TCTA, TDG, TEAD1, TECPR2, TECR, TEDC1, TENM2, TENT2, TENT5B, TEX2, TFRC, TGFBR2, TGS1, THRA, THRAP3, TIAL1, TIMM17A, TKFC, TLN1, TM2D1, TM9SF1, TM9SF3, TM9SF4, TMBIM6, TMCO1, TMED2, TMED4, TMED9, TMEM109, TMEM120A, TMEM123, TMEM14A, TMEM160, TMEM161A, TMEM186, TMEM214, TMEM222, TMEM230, TMEM237, TMEM259, TMEM43, TMEM54, TMEM65, TMEM94, TMX3, TNFAIP1, TNFRSF14, TNFRSF1A, TNFRSF21, TNIP2, TNS2, TOB2, TOMM22, TOMM34, TOMM40, TOMM5, TOMM70, TOP2A, TP63, TPD52, TPM3, TPP2, TPR, TPRA1, TPST2, TPX2, TRADD, TRAF3IP2, TRAFD1, TRIM28, TRIM29, TRIM35, TRIM41, TRIP4, TRMU, TSC22D1, TSLIG2, TSPAN18, TSR1, TSSC4, TTC17, TUBA1B, TUBGCP4, TUT1, TWF1, TWNK, TXLNA, TXNDC12, TXNIP, TXNL1, TXNRD1, TYROBP, U2AF2, UBA2, UBAP1, UBE2E1, UBE2F, UBE2J2, UBE2K, UBE2M, UBE2Q2, UBE2Z, UBE3C, UBE4A, UBFD1, UBR3, UBTF, UBXN2A, UFM1, UHRF1, UHRF2, ULK1, UNC119, UNC45A, UNK, UPF1, UPF2, UQCC1, UQCR10, UQCR11, UQCRC2, URB2, UROD, USB1, USP15, USP16, USP19, USP21, USP28, USP5, USP54, USP6NL, USP7, UTP18, UTP20, VAMP3, VANGL2, VAPB, VASN, VCP, VDAC2, VDAC3, VEZT, VGLL4, VKORC1, VMP1, VPS25, VPS37B, VPS39, WAPL, WASF2, WASHC5, WASL, WDFY1, WDR19, WDR45B, WDR82, WDR83OS, WHAMM, WIPF2, WIPI2, WIZ, WWTR1, XAB2, XPO1, XPO7, YAE1, YIF1A, YIPF3, YIPF4, YJU2, YKT6, YME1L1, YPEL5, YRDC, YWHAB, YWHAE, YWHAG, YWHAZ, YY1, ZBTB17, ZBTB44, ZBTB47, ZC3H11A, ZC3H12A, ZC3H18, ZCCHC3, ZDHHC3, ZDHHC5, ZDHHC8, ZFAND3, ZFP36, ZFP91, ZFR, ZGPAT, ZHX3, ZKSCAN1, ZNF121, ZNF207, ZNF358, ZNF524, ZNF581, ZNF621, ZNF655, ZNF687, ZNF692, ZNF700, ZNF703, ZNF750, ZNHIT1, ZNRD2, ZPR1, ZWILCH
Column: 41467_2020_20087_MOESM11_ESM.xlsx-Supplementary_Data_8B-MohammadiVg_ESPMCS
Caption: S-LDSC. We determined that the non-coding annotations retained the bulk of the overall signals (**8**)  Supplementary Dataset 8

Genes (1400): AAAS, ABCA2, ABCF3, ABL1, ACAA1, ACACA, ACAP3, ACD, ACLY, ACO2, ACSBG1, ACTA2, ACTB, ACTN1, ACTN4, ACTR1A, ACTR2, ACTR3, ACVR1B, ADCY9, ADD1, ADGRL1, ADRM1, AEBP2, AGFG2, AGO4, AHNAK, AIP, AK1, AKR1A1, AKT1, AKT1S1, AKT2, AKT3, ALDH6A1, ALDOA, ALG2, AMD1, AMOTL1, ANAPC16, ANG, ANGPTL6, ANK2, ANKFY1, ANKRD13A, ANKS1A, ANKS3, ANKZF1, ANO10, AOPEP, AP1G2, AP2A2, AP2B1, AP2M1, AP2S1, AP3D1, AP4M1, AP5M1, AP5Z1, APEX1, APH1A, APLP2, APPBP2, ARCN1, ARF3, ARFGAP1, ARFGAP2, ARGLU1, ARHGAP1, ARHGAP17, ARHGEF11, ARHGEF17, ARID1A, ARID4A, ARID5B, ARMC6, ARNT, ARPC1B, ARPP19, ASAP3, ASCC2, ATAD3A, ATG16L2, ATG2A, ATG4D, ATG9A, ATL1, ATN1, ATP1A1, ATP5F1B, ATP5PO, ATP6V0A1, ATP6V0D1, ATP6V1E1, ATR, ATRAID, AURKAIP1, B2M, B4GALT2, BABAM1, BAD, BAZ2A, BBS1, BCAM, BCHE, BCKDK, BCL2L2, BCL9, BLVRB, BLZF1, BMI1, BNIP3L, BOD1, BRD1, BRD7, BRD9, BRMS1, BSDC1, BSG, BTBD7, BTF3, BUD31, C11orf68, C18orf21, C1R, C1S, C1orf216, C1orf52, C8orf33, CAB39, CACNA1H, CACYBP, CALCOCO1, CALM2, CALM3, CAMK1, CAMSAP1, CANX, CAP1, CAPN7, CAPZB, CARS1, CASKIN2, CAV1, CAVIN1, CBX6, CBX7, CCDC106, CCDC107, CCDC124, CCDC159, CCNG1, CCNG2, CCNI, CCNT2, CCS, CCT3, CCT6A, CD164, CD276, CD302, CD53, CD74, CD9, CDC37L1, CDC42BPB, CDH2, CDK13, CDK20, CDKN1B, CDKN2AIP, CDV3, CEBPG, CELF1, CENPB, CENPT, CEP295, CEP85L, CES2, CETN3, CFAP36, CFDP1, CFL2, CHD2, CHD6, CHFR, CHMP2B, CHP1, CHUK, CIAPIN1, CIC, CINP, CIRBP, CIZ1, CKB, CLDN12, CLIC4, CLIP1, CLMP, CLPTM1L, CLSTN1, CLTA, CLTB, CLUH, CMC2, CMTM6, CMTR1, CNBP, CNN1, CNNM3, CNOT3, CNP, CNPPD1, CNPY3, COA4, COL12A1, COL1A2, COLGALT1, COPE, COPG1, COPS7A, COPS7B, COQ10B, COQ9, CORO1C, COX4I1, COX6B1, COX6C, CPSF6, CPSF7, CREBBP, CREBZF, CRK, CRTC2, CRY2, CRYAB, CSDE1, CSK, CSNK1D, CSNK1E, CSNK2A1, CSPG4, CSRNP1, CSTF2T, CTC1, CTCF, CTDP1, CTDSP1, CTNNA1, CTNND1, CTSD, CTTN, CUEDC2, CUL2, CUL3, CUL4A, CWC25, CX3CL1, CXCR5, CXXC1, CYBC1, CYP27A1, CYP27B1, DAB2, DAB2IP, DACT3, DAD1, DAG1, DAZAP1, DAZAP2, DBNDD2, DCAF1, DCAF11, DCAF13, DCAF15, DCAF5, DCAF6, DCAF8, DCTN1, DDB1, DDB2, DDIT3, DDIT4, DDX1, DDX17, DDX19A, DDX23, DDX47, DDX49, DDX5, DDX54, DEF8, DEGS1, DENND5A, DENR, DERL1, DGAT1, DGKZ, DHDDS, DHRS3, DHX38, DIABLO, DIAPH1, DIP2C, DIPK1A, DIS3L2, DIXDC1, DMPK, DNAAF2, DNAJA1, DNAJA3, DNAJC11, DNAJC5, DNAL1, DNM2, DOHH, DPP8, DPY19L1, DPY19L4, DST, DSTN, DTD1, DUSP23, DVL1, DYNC1H1, DYNLL1, DYRK1A, E2F4, EAPP, EBNA1BP2, ECE1, ECH1, ECHDC1, ECSIT, EEF1D, EEF2, EFEMP1, EFHD2, EGFR, EGLN2, EHBP1, EHD2, EHMT1, EID2, EIF3D, EIF3G, EIF4A1, EIF4A2, EIF4EBP2, EIF4G1, EIF5, EIF5A, EIF5B, ELAVL1, ELK3, ELN, ELOA, ELOF1, ELOVL5, ELP6, EMC1, EME2, EMILIN1, EMP3, ENG, EP400, EPAS1, EPB41L2, ERBB2, ERBIN, ERLIN1, ERP29, ESAM, ESS2, ESYT1, EXOC7, EXTL3, EZH1, EZR, FAAP100, FADD, FAF1, FAM117A, FAM120A, FAM131A, FAM13A, FAM168A, FAM168B, FAM193A, FAM91A1, FAR1, FASTK, FBXO31, FBXO46, FBXW2, FERMT2, FERMT3, FERRY3, FGFR1, FKBP10, FKBP2, FKBP5, FKBP8, FKBP9, FLII, FLOT2, FN1, FNBP1, FNDC3A, FOS, FOSB, FOXF2, FOXK2, FSTL1, FSTL3, FTH1, FUBP1, FURIN, FUS, FUT8, FUZ, FYTTD1, G6PC3, GABARAPL1, GADD45B, GAPDH, GAS2L1, GATD1, GBF1, GDI2, GEMIN5, GET4, GFER, GFRA3, GGA2, GGA3, GHDC, GHITM, GIMAP1, GINM1, GIT1, GLIS2, GLOD4, GLYR1, GNB2, GNG11, GNG5, GOLGA7, GOLPH3, GORASP2, GOSR1, GPAA1, GPAT4, GPI, GPR107, GPS1, GPS2, GRINA, GRK2, GRK5, GRN, GRWD1, GTF2A2, GTF3A, GTF3C1, GUCD1, GYPC, GYS1, H1-0, HACL2, HADHA, HAX1, HBP1, HDGFL2, HDGFL3, HEATR6, HECTD1, HECTD3, HECTD4, HERC2, HERC4, HEXB, HIKESHI, HINT1, HIPK2, HM13, HMG20B, HMGN2, HMGN4, HNRNPA1, HNRNPA2B1, HNRNPA3, HNRNPAB, HNRNPC, HNRNPH3, HNRNPK, HNRNPL, HNRNPR, HOXA4, HP1BP3, HRAS, HSBP1, HSP90AA1, HSP90AB1, HSP90B1, HSPA13, HSPA5, HSPA8, HSPA9, HSPD1, HSPH1, HYPK, IARS2, ICAM1, ID2, ID3, IER2, IFFO2, IFRD2, IFT27, IGFBP4, ILF3, IMP4, IMPDH1, ING4, INO80, INPP5K, INPPL1, IP6K1, IPO5, IPO7, IQSEC1, IRAK3, ISG20L2, IST1, ITGB1, ITPK1, ITPRID2, ITPRIPL2, JAK1, JAK2, JAM3, JAZF1, JDP2, JMJD1C, JMJD8, JOSD1, JUN, JUNB, JUND, KANSL3, KARS1, KAT2A, KCNQ4, KCTD17, KCTD2, KCTD3, KDELR1, KDM2A, KDM3A, KDM6B, KHSRP, KIAA0232, KIAA0319L, KIAA2013, KIF13B, KIF1C, KIFBP, KIT, KITLG, KIZ, KLC1, KLF13, KLF15, KLF4, KLF6, KLF9, KLHDC10, KLHDC3, KLHL9, KMT2A, KMT2B, KMT2C, KMT2D, KMT2E, KMT5A, KTN1, KXD1, LAMB2, LAMTOR2, LAMTOR4, LAPTM4A, LAPTM5, LATS2, LDB1, LEPROT, LGALS1, LGALS3BP, LHFPL6, LMBRD1, LMNA, LMO2, LRP3, LRRC41, LRRC59, LRRC8A, LSM5, LTBP4, LTV1, LUZP1, LZTS2, MAFB, MAN1C1, MANSC1, MAP1LC3A, MAP2K1, MAP2K2, MAP2K7, MAP3K20, MAP3K3, MAP4K5, MAP7D1, MAPKAPK2, MAPKAPK3, MAPRE1, MARF1, MARK2, MARK3, MARK4, MAX, MBD3, MBD4, MBTPS1, MCL1, MCM5, MCM7, MCMBP, MCRS1, MDM4, ME1, MEA1, MED25, MED8, MEGF8, MFAP1, MFF, MFN2, MGAT1, MGST1, MIGA2, MINDY1, MKNK1, MLH1, MLLT10, MLX, MLXIP, MMADHC, MMP28, MMS19, MNT, MOAP1, MOCS1, MON1A, MORC3, MPDU1, MPI, MPND, MRPL1, MRPL12, MRPL22, MRPL28, MRPL30, MRPL38, MRPS14, MRPS15, MRPS24, MRPS27, MRPS5, MRTFA, MRTFB, MSL1, MSRB2, MSRB3, MTA1, MTDH, MTIF2, MTMR12, MTOR, MTPN, MTRFR, MTSS2, MUS81, MXI1, MYBBP1A, MYCBP2, MYDGF, MYH11, MYH9, MYL12A, MYL12B, MYLIP, MYLK, MYPOP, NAA30, NAA50, NAB2, NACA, NACC2, NAPA, NARS1, NAT10, NBR1, NCAPH2, NCDN, NCKAP1, NCOA3, NCOA4, NCOA5, NCOA6, NCOR1, NDRG2, NDUFA8, NDUFB7, NDUFB9, NDUFC2, NDUFS5, NDUFS7, NDUFV2, NEK9, NENF, NES, NF2, NFE2L1, NFKBIA, NFS1, NFX1, NGRN, NHEJ1, NHSL3, NIFK, NIPSNAP2, NISCH, NME3, NOTCH3, NPAS2, NPR1, NPTN, NR1D1, NR2F6, NR4A1, NRSN2, NRXN1, NSD2, NSMCE3, NT5C2, NUBP1, NUCKS1, NUCLEOLIN, NUDC, NUDT16, NUMA1, NUP93, NUP98, NVL, NXF1, NXPH3, ODC1, OGDH, OPLAH, OPTN, OSBP, OSBPL2, OSTF1, P3H1, PACS1, PAFAH1B1, PAFAH1B2, PALS1, PAM16, PAN2, PAPOLA, PARD3B, PARVA, PATL1, PATZ1, PBXIP1, PCBD1, PCBP2, PCCA, PCED1A, PCF11, PCIF1, PCMT1, PCNA, PCNP, PDCD6IP, PDE8A, PDGFB, PDIA3, PDIA6, PDLIM7, PEA15, PEAK1, PEBP1, PELI1, PELI3, PER1, PER3, PEX2, PFKM, PGAP2, PGLS, PGM5, PHC2, PHF2, PHF20, PHF21A, PHF5A, PHPT1, PHRF1, PI4KA, PIAS4, PICALM, PIGH, PIGT, PIK3CD, PIK3R1, PIK3R2, PINK1, PINX1, PIP5K1C, PITPNB, PITPNM2, PJA2, PKM, PKN1, PLCB3, PLCD1, PLEKHB2, PLEKHM2, PLPP1, PLSCR3, PMP22, PMPCA, PMPCB, PMVK, PNMA1, PNN, PNRC1, POGZ, POLDIP2, POLDIP3, POLK, POLR2J, POLR2K, POMT2, PON2, PPAN, PPIG, PPM1F, PPM1G, PPP1CC, PPP1R12A, PPP1R12B, PPP1R15B, PPP2R1A, PPP2R5A, PPP2R5C, PPP3CA, PPP4R1, PPP4R3A, PPP6R2, PPRC1, PRDM10, PRDX3, PRDX5, PREB, PREP, PRICKLE2, PRIMA1, PRKAR1A, PRKAR2A, PRKCSH, PRKDC, PRP4K, PRPF18, PRPF19, PRPF31, PRPF38A, PRPF6, PRPF8, PRPH, PRR14L, PRUNE2, PSMA4, PSMA6, PSMA7, PSMB1, PSMB3, PSMB4, PSMB5, PSMB6, PSMB7, PSMC4, PSMC5, PSMD3, PSMD4, PSMD5, PSMD8, PSME2, PSME3IP1, PSMG2, PTBP1, PTCD1, PTK2, PTP4A1, PTP4A2, PTPN18, PWP1, PWWP2B, PXN, PYGO2, QARS1, QPCTL, QSOX2, RAB11B, RAB11FIP3, RAB1B, RAB23, RAB35, RAB3GAP1, RAB4A, RAB5B, RAB5C, RAB7A, RABGGTA, RABL6, RAC2, RACK1, RAD23A, RAD23B, RAI1, RALGAPB, RAN, RANGAP1, RAP1GDS1, RAPGEF1, RARS1, RASGRP2, RASSF1, RAVER1, RB1CC1, RBBP4, RBFOX2, RBM12, RBM14, RBM15B, RBM5, RC3H1, RCN2, RCOR3, RELA, REPS1, RERE, REST, RETREG2, RGS12, RHBDF1, RHOA, RHOG, RHOQ, RHOT2, RILP, RIPK1, RIPOR1, RNF10, RNF103, RNF121, RNF126, RNF13, RNF145, RNF181, RNF185, RNF215, RNF220, RNF38, RNF7, RNPEPL1, RO60, RORA, RPL13A, RPL15, RPL27A, RPL30, RPL32, RPL37A, RPL7A, RPLP0, RPN1, RPN2, RPS12, RPS16, RPS17, RPS21, RPS24, RRAGC, RRAS, RRN3, RSBN1L, RSRP1, RTCB, RTN3, RTRAF, RXRA, S1PR2, SAMD4B, SART1, SATB1, SCAF1, SCAMP4, SCARB2, SCFD1, SCMH1, SCN1B, SCP2, SCRIB, SCYL1, SDF4, SDHAF1, SDHAF2, SEC13, SEC23A, SEC24B, SEC24C, SEC61A1, SECISBP2, SEL1L, SELENOF, SELENOP, SELP, SEMA3B, SENP3, SEPTIN9, SERINC1, SERINC3, SERPINB6, SERPING1, SERPINH1, SERTAD1, SESN2, SETD1B, SETD5, SF1, SF3A2, SF3B1, SF3B6, SFPQ, SGCB, SH2B1, SH3D19, SH3GL1, SH3GLB1, SHC1, SHISA5, SHKBP1, SHMT2, SIGMAR1, SIK3, SIPA1L1, SIX5, SKP1, SLC12A4, SLC15A4, SLC25A11, SLC25A28, SLC25A36, SLC25A4, SLC25A42, SLC25A44, SLC29A1, SLC2A1, SLC2A13, SLC30A7, SLC35A4, SLC35B1, SLC35B2, SLC38A1, SLC39A1, SLC39A13, SLC39A14, SLC43A1, SLC44A1, SLC52A2, SLC7A1, SLC9A8, SLC9A9, SMAD4, SMAD9, SMAP1, SMARCA5, SMARCB1, SMARCC1, SMIM7, SMTN, SNAP47, SNAPIN, SNRK, SNRNP200, SNRNP40, SNRNP70, SNRPA, SNRPA1, SNRPB2, SNRPD3, SNX1, SNX13, SNX9, SOBP, SON, SORBS1, SORBS3, SOX13, SOX7, SPACA6, SPAG9, SPECC1L, SPEG, SPEN, SPG11, SPIDR, SPIN1, SPOP, SPRYD3, SPSB3, SPTAN1, SPTLC1, SQSTM1, SRC, SREBF1, SREBF2, SRF, SRGN, SRI, SRP14, SRP68, SRP9, SRPRA, SRRM2, SRSF2, SRSF3, SRSF5, SRSF9, SSB, SSH1, SSH2, SSH3, SSNA1, SSRP1, SSU72, ST13, ST6GALNAC6, STARD3, STAT2, STAT3, STAT5A, STIM2, STIP1, STK40, STMP1, STRADA, STRN4, STT3A, STT3B, STX12, STX16, STXBP3, SUCLA2, SUGP1, SUN2, SUPT16H, SUPT20H, SURF4, SUZ12, SYBU, TAB1, TAB2, TACC1, TADA3, TAF5L, TAF7, TAPBP, TATDN1, TAX1BP1, TBC1D10A, TBC1D10B, TBCEL, TBP, TCERG1, TCF12, TCOF1, TEAD3, TEF, TENT5B, TEPSIN, TERF2IP, TESK1, TEX2, TFDP2, TFRC, TGFB1I1, TGFBR2, THAP4, TIMCC, TIMM10B, TIMMDC1, TIMP2, TIMP3, TINAGL1, TJAP1, TLE5, TLN1, TMBIM6, TMCO1, TMED2, TMED4, TMED9, TMEM109, TMEM127, TMEM147, TMEM181, TMEM254, TMEM259, TMEM39A, TMEM39B, TMEM54, TMEM63B, TMEM94, TMUB2, TNFAIP1, TNFRSF12A, TNFRSF1A, TNIP1, TNK1, TNRC18, TOB2, TOMM20, TOMM22, TOMM40, TOMM5, TP53TG5, TPCN1, TPD52L2, TPM3, TPT1, TRADD, TRAF3IP2, TRAF5, TRAF7, TRAPPC14, TRAPPC8, TREH, TRIB1, TRIM13, TRIM28, TRIM3, TRIP12, TRMT1L, TRPS1, TSEN34, TSKU, TSPAN14, TSPYL1, TSR1, TTC17, TTYH2, TUBA1B, TXN2, TXNIP, TXNL1, TYROBP, TYSND1, U2AF2, UBA2, UBE2D3, UBE2E1, UBE2F, UBE2H, UBE2V2, UBE3B, UBE4A, UBE4B, UBQLN1, UBR2, UBTF, UBXN10, UFM1, UGP2, ULK2, UNC13B, UNK, UNKL, UPF1, UQCR10, UQCR11, UQCRC2, URM1, USB1, USF1, USP16, USP19, USP21, USP25, USP28, USP47, USP5, USP8, UTP20, UTP4, UVRAG, VAMP3, VCAM1, VCP, VDAC3, VGLL4, VIM, VIP, VKORC1, VMAC, VMP1, VPS25, VPS35L, VPS39, VPS4A, VPS54, VTI1B, WASHC5, WBP1, WDR26, WDR47, WDR6, WDR83OS, WIZ, WWTR1, XBP1, XPA, XRCC6, YAP1, YIPF2, YIPF3, YPEL5, YRDC, YWHAB, YWHAE, YWHAG, YWHAH, YWHAZ, YY1, ZACN, ZBTB4, ZBTB7A, ZBTB7B, ZC3H11A, ZC3H4, ZC3H7A, ZC3H7B, ZEB1, ZER1, ZFAND3, ZFP36, ZGPAT, ZHX3, ZNF106, ZNF207, ZNF224, ZNF251, ZNF263, ZNF280D, ZNF282, ZNF319, ZNF358, ZNF395, ZNF507, ZNF518A, ZNF529, ZNF621, ZNF655, ZNF672, ZNF687, ZNF691, ZNF692, ZNF703, ZNF746, ZNF766, ZNF768, ZNF776, ZNF800, ZNHIT1, ZPR1, ZSWIM8, ZYX
Column: 41467_2020_20087_MOESM11_ESM.xlsx-Supplementary_Data_8B-MohammadiVg_ESPMSL
Caption: S-LDSC. We determined that the non-coding annotations retained the bulk of the overall signals (**8**)  Supplementary Dataset 8

Paper: PMC7721881 (part 69 of 81)
